Paper: PMC7418035
Source: Rummagene, which extracts columns of genes from supplementary tables. Genes are given as human symbols even where the study used another organism, and not in the table's order.

Column: v1.xml-Table_2-Gene
Genes (8): CYP11A1, GAPDH, HSD3B1, INHA, INHBA, INHBB, LHCGR, STAR
